Paper: PMC12297235
Source: Rummagene, which extracts columns of genes from supplementary tables. Genes are given as human symbols even where the study used another organism, and not in the table's order.

Column: 41598_2025_12789_MOESM4_ESM.docx-0-gene_name
Genes (51): OSBPL10, FCHO2, AGAP1, VWA8, MTCL1, SLC45A4, TUBA1A, PRPSAP1, EHBP1, APBB2, GOLPH3, BMPR2, YY1AP1, PSMB5, GPR137B, EDC3, RC3H1, FNDC3B, POLR2A, AMBRA1, LRCH1, PRSS12, CDC42BPB, NEK6, PATL1, SDHAF2, PCNX2, PAPSS1, SYMPK, AKT2, ROCK2, EHMT1, DMKN, CEP72, ZFX, TCF25, XPO6, TNPO1, ARID1A, RECQL4, TOP6BL, MAP3K21, ELF2, NFX1, ANKRD11, REXO4, MARK4, SETD2, PHAX, LTBP4, PTPRA
